Source: Rummagene, which extracts columns of genes from supplementary tables. Genes are given as human symbols even where the study used another organism, and not in the table's order.

Genes (5): C4A, C2, C5, C3, C6
Column: pone.0285473.pdf-0-Unnamed_0

Paper: PMC10284410
